Source: Rummagene, which extracts columns of genes from supplementary tables. Genes are given as human symbols even where the study used another organism, and not in the table's order.

Genes (64): CD2AP, GREM1, PAK4, ITPK1, SYT16, EIF3M, MET, CDK17, CREB1, ITGB8, PIK3CB, PAWR, SDC2, LPAR4, CREBZF, RUNX1, PPP2R5E, NLK, PLEKHA3, LPAR5, GNA12, PRDX6, CDK7, MAP3K4, AK4, CELSR2, ADAM22, SUZ12, PPP1R1C, FN1, UPRT, VAMP3, RPS6KA6, FGF7, VCAN, UBQLN1, CHKA, PPP2R2A, ADAMTS3, COPS2, CBLB, SMAD1, RORB, CFL2, YES1, KTN1, MTOR, RNGTT, UBE2W, BCAR3, TFAM, GIP, CXCL11, CNOT7, PNRC1, CD44, PTGS2, CHRM3, AKAP9, SERPINE2, GPAT3, COL4A5, GRK3, SCD
Column: v1.xml-Table_3-hsa-miR-199b-3p

Genes (103): AURKB, PIM2, FASLG, FGF11, E2F2, USP18, ADORA1, PRSS8, CDK4, PPARG, TNFSF9, CALCR, HNF1B, BCL2L11, PPCS, IL1A, MPI, IFNG, RPL36, CXCR2, RAP1A, MYC, CCNA2, TPSD1, CYP46A1, BRCA1, PER2, FST, MAP2K4, IL10RB, CHST4, LAMB3, RAB4B, PCYOX1, SCP2, CDKN2A, UBE2D4, PRKCH, NOTCH1, AGPAT1, GSTM5, NDST1, BAX, GJD2, RNF2, FEN1, POLR3D, ATG4A, SMAD4, FMO1, HNRNPA1, GNE, ABCB9, CTSD, PDGFRB, GPAT3, DUSP1, CDK1, SMAD3, COX6B2, NEFM, SIRPA, ATP6V0E2, INMT, SPN, ARHGEF15, AGPAT3, DNAJB12, ENTPD6, EIF3I, LIPT2, RAP1B, BBC3, UCK1, DNAJC16, PMAIP1, FURIN, PSMB8, SMAD5, HIP1R, ACVR1B, LILRA6, FBLIM1, MT-ND4L, MT1E, MOGAT3, DNAJB2, CRH, DHFR, RASD2, SSR1, ADD2, WNT8B, MAPK14, LPAR6, H2AX, CISH, DOT1L, CDKN1B, NFKBIE, IRF1, MT1M, TRIB3
Column: v1.xml-Table_3-hsa-miR-24_3p

Genes (46): FFAR3, SRR, NDRG1, KLK5, DHRS3, AK4, STXBP1, GJB3, CYP3A4, HIBADH, CTRC, GNG2, CHMP1A, ECHS1, NRG3, CX3CL1, PPM1A, CYP19A1, FAS, UGT2B11, BHMT2, CHRM1, CYGB, GSTA4, DDT, CACNG3, RHOA, EIF2AK1, ATP5F1C, ABLIM1, ENTPD3, AMHR2, PARD6G, ZWILCH, RPS16, PRKACG, CXCL9, UCKL1, ADORA1, HMGA1, TEAD1, ADRB3, HCRTR1, HACD2, ALOXE3, IGBP1
Column: v1.xml-Table_3-hsa-miR-3605_5p

Genes (156): FGF4, RAP2B, LIMK2, CCN2, CELSR3, PEBP1, SOST, PSAP, IL36RN, DNAJB2, CCL18, KCNJ6, PAX5, NCOA2, ABI1, CACNG6, ADGRG3, IVD, PHF1, PLA2G2C, THRA, EFNA5, MEX3B, SH3GL3, RGS21, PSMD2, ATP2A3, HEXD, LMTK1, IP6K2, TNNC1, CLDN1, GLI1, PADI1, BAK1, TNNI1, PODXL, EFNA4, PTAFR, PPP2R5B, DLL3, APOL5, PSPN, PIP4K2C, RORC, KRT2, PIAS4, RELA, P2RY2, NFIC, ENSA, EEF1AKMT3, CD79A, CAMK2B, MAFK, FOXH1, GGT5, ASH2L, NDUFS7, P2RX6, TFE3, PALM2AKAP2, MAP3K10, RHO, SDR9C7, HOXB1, ITGB6, TFR2, CHMP1A, IL36R, FKBP4, HOXA10, TFRC, MTNR1B, FRAT1, KLK2, TSPAN1, LPIN3, CAMKK1, CHD4, VASP, AQP7, CXCR5, TOMM20, APLN, CD40, NDST1, MKNK2, ZBTB16, ITPR2, ETV4, CEMIP2, KHK, FADS6, ARPC5L, SSTR5, AJUBA, IL31, NLRC5, DUSP2, HAP1, CACNG8, DDR1, EPHA10, LCN6, DTX4, U2AF2, MPRIP, AP2A1, MMP24, GJD2, ISY1-RAB43, GGCT, CDKN2D, IL13, ZBP1, PRSS33, ELK1, SRF, POLR2D, ARHGEF1, CBX7, PIM2, UBASH3B, RPS6KB2, GJC2, PLK5, CYP19A1, RPS21, SYMPK, WASF2, DNAJB5, GNA12, TRAF3, MEF2D, CAVIN1, IHH, APOL3, IL21R, SNRPD3, RAD9A, ZFP36, HBB, MRM2, GAB2, CEBPA, DUSP15, UBE2V1, KCNJ4, ARF3, EXTL3, TNF, ENO2, GUCA1A, GPR37L1, GGT1
Column: v1.xml-Table_3-hsa-miR-361_3p

Genes (37): LMTK2, PTEN, GPX8, EHHADH, BCAS2, DNAJC19, PLA1A, VTI1A, ARID4B, PDGFC, SELENOT, PARP2, KLK2, PTGDR, MDH1, RFC2, RCOR3, NEK2, MRAS, PIM1, CD247, TOB1, ZNF331, TWF1, SNRPD1, CDKN2B, CTSK, SLC38A1, DHFR2, CSTF1, GPR78, CSPG5, FGF7, PYCR2, CRLS1, LILRB4, FOXO1
Column: v1.xml-Table_3-hsa-miR-486_5p

Paper: PMC8926296
